Paper: PMC5038975
Gene lists read by software from the paper's tables and supplementary files (Rummagene). Names were converted to human gene symbols, whatever the organism studied; row order is not kept.

Column: pcbi.1005111.s003.txt--EnsemblGeneID; pcbi.1005111.s003.txt--GeneName
Caption: Methods for details. We found experimental information for 38 of the high scoring pairs (**S3 Table**)  Table of high scoring associations with in vitro activity information in ToxCast.(TXT)  Click here for additional data file
Genes (11): LDLR CYP19A1 ESR2 ESR1 VDR PPARG TP53 TGFB1 AR PPARA DRD2

Column: pcbi.1005111.s002.txt--EnsemblGeneID
Caption: of the 51 biologicals with mouse genes in our set of top-scoring associations (see **S2 Table**)  Table of high scoring drug-gene associations with biologicals.(TXT)  Click here for additional data file
Genes (94): TP73 FBN1 LEPR FOXC1 NF2 RYR1 SPTB APOE SCG5 SHH LOX SPTA1 GPC3 F13A1 LEP HSPG2 ADAM19 NKX2-5 PDGFRB BRAF ANK1 TTN HIF1AN FLI1 VDR IFT88 PKP2 HOXA5 EDN1 PCSK5 SOS1 ACKR3 BIRC6 PTGER4 PTGS2 ZEB1 ENG GPR4 PPARG NDUFS4 BMP4 EPO ZFPM2 PKHD1 VEGFA TGFB2 FGG PTPN11 PKD1 MITF UBE4B KL EDNRB LMNA MEGF8 DRD2 PTPN9 SIRT1 TP53 NOTCH1 CYP19A1 ADGRA2 MGRN1 FGA PDGFRA PITX2 FAS LRP2 TP63 FOXP3 ESR1 RUNX1 REN FSHR PSEN1 GNAS TBX5 NOS3 ATP7A TGFB1 CDKN2A AMHR2 TGFB3 CBFB APC NTF3 FBLN1 NOG ZIC3 NF1 VANGL2 FLNA HEY2 RXRA

Column: pcbi.1005111.s002.txt--GeneName
Genes (95): PPARG RXRA BMP4 ENG PDGFRB CYP19A1 PKD1 GPC3 NOTCH1 PKP2 PSEN1 TP73 CBFB GNAS KL NKX2-5 TGFB2 HEY2 PTGS2 VEGFA PITX2 F13A1 TGFB3 PTPN11 FAS ANK1 HIF1AN HOXA5 EDNRB CDKN2A PCSK5 RUNX1 VDR FOXC1 LRP2 BRAF VANGL2 ADGRA2 FBN1 SHH ZFPM2 NOG NDUFS4 SPTB SOD2 GPR4 PTGER4 SPTA1 TP53 SOS1 FLNA ZEB1 PTPN9 PKHD1 APC FLI1 TBX5 LEPR APOE LMNA SCG5 ZIC3 TTN MEGF8 EDN1 TP63 SIRT1 MITF ACKR3 LEP NF2 REN LOX UBE4B AMHR2 MGRN1 ESR1 FSHR IFT88 NOS3 FBLN1 TGFB1 PDGFRA FOXP3 HSPG2 ATP7A ADAM19 FGG NTF3 EPO DRD2 RYR1 FGA BIRC6 NF1

Column: pcbi.1005111.s008.txt--Ensembl_Gene_ID
Caption: analyzed the average number of side effects per known direct drug target (given in **S5 File**)  S5_DirectTargets.txt contains the benchmark set of physically interacting drug-gene pairs.The CID (the ID from the STITCH database), the drug name and the human Ensembl gene ID and the name of the interacting gene is given.(TXT)  Click here for additional data file
Genes (1591): PDE4D LGALS1 HSP90B1 MPL ACSS1 AR KRT7 BRAF HS3ST3A1 TYRO3 SCN3B MMP8 FPGS PTK2B DECR1 CA8 ENPP1 NQO1 SERPINA7 PLOD2 GCH1 HTR1D MYH14 YARS2 HRH2 PIK3R1 PAH HBB KLK1 BDKRB1 EFL1 RDH12 ASIC1 FABP4 OPRL1 MOAP1 ADH5 IDH3G ALDH5A1 SLC1A2 CACNB1 ADA CYP3A7 KCNH5 GRPR NDUFB9 DHRS4 FGFR3 SLCO1B3 PROZ F10 GABRG2 DPYD RRM2B PPIH HSD11B1 ITGA4 AMPD2 PDE3A SLC1A4 CA4 GJA1 HTR5A CPA6 CYB5B ABL1 ARG1 GAA ALDH4A1 PDE1B GLRA3 UGT2B7 HPN MMP20 RBP2 PFAS SNU13 TUBG2 AKR1A1 SCNN1D SLCO2B1 GLA MMP24 FMO1 RPL37 VEGFA RNGTT GPT2 IFNB1 ACP3 COXFA4L2 GLTP CBS PSMA6 AOX1 CDH5 RLBP1 ANG SRC SCNN1B SCN5A KCNMB4 ITGA2B PLD4 LRAT CD209 SLC6A8 CYP27B1 NTSR1 KCNJ11 SERPINA6 CCR4 ACYP2 GLUD1 SLC10A1 TNNC1 GSTA1 CTSV BHMT ARG2 KCNN1 CACNA2D3 PLA2G2D KCNK3 NDUFB3 GRIK2 NDUFAB1 ALDH9A1 HDAC1 PTGS1 CNR2 SMPD1 ALOXE3 LCN2 ADSS1 SLC1A1 ANXA1 AMY1C RPL19 NDUFB4 RPL23A PTH1R MTFMT PRKAR2B SCNN1G HTR3A FGFR1 MTHFD2 TPI1 PTDSS2 RDH5 EGLN1 PPIB ADK GABRG3 SERPINB3 GPR17 SCARB1 ADRA2C CES2 SLC29A2 CACNA1A SEC23IP HAGH KCNJ8 CCKAR S100B CPB1 PIK3R2 MTR DHFR CRABP1 HLCS HSD17B2 PDE6B EPHB2 SLC25A2 RARB CXCL8 TMEM179 HDC GLT6D1 GRM7 CACNA2D2 PFKFB1 SSTR5 FKBP1C S100A2 PRODH SLC3A1 NDUFA10 DDR2 SRPK2 NDUFS2 KCNE1 FPR1 EPX NGF HCN2 IL12B DOT1L SLCO1B1 RPL10L SERPINE1 SLC35D1 ATP6V1C1 GAPDH ALDH18A1 KCND3 HTR6 DCTD GRM1 LGSN NCOR2 ISYNA1 EBP IFNG RAF1 MMP19 GHRHR ACADSB SLC6A4 SIRT5 ADAM17 LYZ PLA2G7 CLC NDUFS1 SLC46A1 SLC19A2 EPYC PROS1 DGKG CA7 KCNN4 NDUFC1 CYP4A11 HSD17B3 PDXP DPYS SLC7A2 RYR3 CYP2C8 MMP17 B4GALT1 NOS2 PLA2G2E ALB GP9 PHYKPL PIK3CG HSD3B1 DPEP1 RPL15 PPARA CPQ PTGS2 PPARG CMA1 GRM8 ORM2 ABCC2 CYP2B6 RAE1 HTR2B CAT TUBE1 APOH MTTP FSHR PLA2G4A RET FURIN AVPR2 EGFR SERPIND1 PYCR3 PMP2 PDE10A DPP9 DNASE1 ANXA3 JUN GLYATL1 GP1BA TPO NCOA5 CALCR PIPOX NPC1L1 SLC22A11 GLO1 SMPD3 NT5E PLAT GUCY1A2 LTA4H MARS1 GRIA2 CYP11B2 GARS1 PAEP CHRM4 PTH2R MAT2A BBOX1 RSL24D1 P4HA2 SLC19A3 ADAM33 ALAS1 CYGB GRIA3 MDH1 ACHE HDAC11 KCNN2 SMOX MAOB ALKBH2 CASP3 GATB SLC4A1 HAL LIPF ABCA3 PTPRS SFTPA2 ADH7 CX3CR1 PAM SLC1A5 RARG GPRC6A SCN2B HMOX2 CPA1 TXK RXFP4 ATP8A1 TK2 TLR7 SSTR1 FCGR1A HDAC2 CASK ACADS CD2 BCR SULT2A1 IL5 CA12 OPRD1 EARS2 CA11 CYSLTR2 PLAU MSRB2 ADORA1 PDPK1 CRH TGM4 TUBB PTDSS1 IMPDH1 EDNRB CYP26A1 PTGFR FABP7 HTR4 TARS2 LPA PPIAL4G KCNH7 MMP16 SLC6A9 RARRES1 SULT2B1 DDAH1 NDUFB8 CYP1B1 AMD1 FGF1 AGTR2 FABP3 GGCX TYMP AKT1 INSR F9 IGF2R RARA ABCA6 CDK15 KCNH2 GABRA3 SLC4A4 APRT SAP130 RRM1 LCT SP1 CACNA1G CHRNB3 SLCO2A1 NR1I2 CLCNKA AMHR2 SLC4A8 REN S100A13 SULT1A4 RPL26L1 GABRA2 RPL8 RTN4R TUBD1 GBA1 MAP1A ABCB11 CKB F7 CYTH2 FLT3 VDAC3 RYR2 NDUFA8 MTHFR MSMO1 NTSR2 PDE7B AKR1C4 ALDH3A2 QARS1 TGM6 VDR CEACAM1 CHKA PTGIR RETN CASR OXCT1 NPPB NDUFS4 HDAC5 GUSB HIBADH MAN1B1 SLC12A3 RORB PRDX5 NPY5R PDE4A ADORA2B PLA2G2A GPT HPGDS MB SLC7A11 PTGER3 AFG3L2 TACR1 SARS1 AOC3 S100A1 PPIC PYCR2 ABCC5 DRD3 SLC22A10 CBR4 ARSL ME1 ADH4 TRPV1 FADS1 UGDH ABCC11 UGT1A4 ACVR1B TGM7 RIDA NPR2 ALKBH3 SLC22A6 SLC7A3 TAS1R2 KIF5B ASRGL1 CYP2E1 EPHB1 PISD APEX1 ADRB2 NARS2 HIF1AN GRK3 QPRT HRAS TRHR RDH14 IARS1 PDHB ADSS2 SLC16A10 MMAA NFKB1 GLP1R SCN4A HCAR2 GOT1 LIAS NCOA2 THRA FMO2 NOXO1 SLC7A9 UCK2 ALDH7A1 PPP2CB SLC22A12 ATP5F1A ACP5 BLVRB NPY4R GNRHR SLC5A6 CYP19A1 CTSK CTRB2 ASIC2 FKBP1A METAP2 GRIN2A ABCC6 LGALS2 KYAT1 MSRB1 GRIA4 ITGB3 MDH2 SLC22A7 OAZ1 PSMB1 AMY1B ISG20 CMPK1 HRH4 FABP1 FKBP3 PYCR1 AARS2 SLC12A5 CHI3L1 MTOR DARS1 ACACB NME1 GMPR2 TPH2 ABCC9 THRB MMP23B TMIGD3 DAGLB FGF2 P2RY1 CHRNB2 KCNK12 CSNK1A1 SFTPA1 GC UGCG GAMT GRM2 KCNK6 SDS PLA2G6 TNNC2 GABRR2 PGD F5 EPHB4 BCAT1 RXRB SSTR4 CHD1 CTPS1 CALR FARS2 PLG NDUFA5 UGT1A1 HSD11B2 MMP11 NAGPA ALDH6A1 CACNG1 DHCR7 S100A12 GABRA5 DNMT1 GLS MMP7 HDAC4 TCN1 KCNMB1 YES1 NEIL1 UGT1A10 TRPV3 MMP13 PDGFRB PSMA3 OPRK1 ATP1A1 KCNQ2 PDE6H GRID2 ELOVL4 APAF1 GABRG1 ACE GNPDA1 ABCB8 HPX MCCC1 GRIK5 AHCY SLC44A3 PVALB CA10 MTHFD1 ABCG1 NCAN PTGDR2 KCNJ12 GABRB2 FYN NDUFA1 BCL2 SLC51A NAT2 TAT SCN2A KCNJ6 PRKAA1 VDAC2 MAPK1 RNASE1 AZGP1 GZMB ACLY PADI4 CHRNA6 CYP27A1 PPA1 SLC16A3 PADI2 TGFBR2 CTNNB1 SLC7A1 C8G SYK DAO CRAT EGLN3 PTGER4 CHRFAM7A PRKAB1 HIBCH DCN CA5B SLC25A18 ME2 SMO VIM CROT IMPA2 NR1I3 GCSH RENBP SLC22A8 VDAC1 ENPEP CACNA1C TREH GPR18 SLC31A2 NDUFB6 PCCA AGXT PLOD3 RHO MTNR1A POMC NDUFV1 YJEFN3 BTK SLC16A8 PCYT1A CANT1 LDHAL6B RDH8 CYP3A43 ACSL4 NFKB2 SIGLEC7 CCR5 PLK4 SHMT1 TAAR1 CYP2A13 ACAA1 GRK2 TMLHE PAICS CAPN1 SHMT2 ACE2 CTSS GABRE KCNJ1 GABBR1 SLCO3A1 ABL2 MMP27 CREB1 GCK PRKAR1A TGM3 SLC16A6 SLCO1C1 IGF1R NDUFB2 LTB4R CAD DARS2 FFAR1 MMP25 CCL2 TUBA4A HTR2A AMN KYNU LSM6 FOLR2 DRD5 SLC16A1 GCLM MME KRAS FABP5 SPTLC1 INSRR KCNH6 GMPS PSMD1 IARS2 POLE2 RNASE2 EPHA6 FOLR3 AQP1 PRKCB HRH3 ATP5F1B PAFAH1B3 CYP24A1 MMAB NNMT UGT3A1 CARS1 KDR TOP2B PDE7A SEC14L4 SLC23A1 TLR8 TGM2 SLC12A4 PDGFRA ARAF GABRP TYR FAH NNT SLC12A7 DLD TRPA1 AVPR1B HDAC7 MCHR1 INPP5J FARSB CYP2A6 SCNN1A PDHA2 PRSS1 GSTA3 KCNK13 GLS2 CSF1R SLC25A13 CACNA1B NDUFA9 FGA NUP214 OGDH MSRA CYP2D6 NSDHL SLC9A3 ESRRB SLC18A1 PSMB2 DDX6 DHODH GLYATL2 LDHC CRABP2 DHFR2 SLC12A2 NR3C1 CFTR CALY HADH HLA-DRB1 SLC12A1 NAGA RDH13 PLD1 METAP1 NR1H4 B4GALT4 IL4I1 GPER1 RBP7 WARS1 CACNA1I CTLA4 CXCR1 NFS1 PCYT1B FKBP2 RPL11 GRIN2C CA1 DDC SLC16A5 CTSD SIGLEC1 P2RX1 PTGIS SMAD3 TUBB1 OGFR PRSS3 SLC25A32 VKORC1 NT5C2 FABP2 CXCR4 STK10 IL3 PHOSPHO1 LIPT1 CTRC MTHFS SUOX SLC9A1 DIO3 PLD2 MIF SLC25A20 NDUFA12 PHGDH SLC25A5 CYP2C9 ARSA MMUT CCL8 PTGER1 INS-IGF2 GRM4 ATP4A NMBR P4HTM EFNB2 RPL23 NDUFA3 TNFSF11 DBI SCN4B CACNA2D1 CES1 ESR2 NPR1 LCK CTH MAPK11 HDAC6 MAT2B NQO2 CACNA1D HMGCR SLC16A7 TBXAS1 KRTAP5-2 CTBP1 SULT1A1 CA2 SLC25A15 GALNT1 GMPR PON2 ABCC1 COMT ALDH1A1 PKLR THNSL1 HARS1 ACSL3 ASS1 POLB GM2A FGFR2 ASMT SLC6A3 RYR1 GRIN2D SLC15A1 IL1B CACNB3 SEC14L2 TH PADI1 PTGR2 GSS GABRA6 HTR7 ALOX5 ALDH1A2 CYP3A5 RDH11 CHRNA2 PTPRE DPP8 CHRNA10 AKR1C3 NAT1 SRR PAFAH1B1 OXTR HADHA GAK SLC25A29 KCNA1 SULT1A2 SAT1 CYSLTR1 F2 ASPH PIK3R3 SPTLC2 HTR2C ABAT SLC5A7 ACP1 CA14 NTRK2 CACNB2 PYGM AHR L3HYPDH RBP5 SIGMAR1 SLC6A1 PDHA1 MCCC2 NAGLU LOX ALDH3B2 DGKD PRKCA DAGLA ABCC10 CACNB4 TYMS GATM QDPR MDP1 NR0B1 FKBP4 FLT1 KCNQ1 ALDH3A1 CELA1 GSK3B ME3 NPSR1 P3H1 DPP4 GFPT2 TTR CTNS MMP14 CBR1 SLCO1A2 FARSA GGH SLCO4C1 SLC6A7 SLCO4A1 CD55 CALM2 UMPS GNMT CHRNE CYP4B1 HTR1A SRD5A1 DRD1 HDAC8 IMPDH2 SLC6A13 HAO1 IMPA1 MTAP BCAT2 NDUFA2 PIM1 PLPBP SLC6A5 PON1 GRIN1 STK17B CARS2 ANPEP ELN P2RY2 BDKRB2 ACAT1 LACTB PSMB4 CA3 HIF1A CA5A SLC25A12 LDLR HBG2 DRD2 GPR50 HTR1E GART TTPA SYT1 SLC4A10 SOAT1 AKR1D1 PSMD2 EDNRA PTGER2 PLOD1 PPIA SLC19A1 CYP11B1 PDE3B ATP5F1D SQLE DLG4 PRDX6 SV2A KARS1 IKBKB TREM1 SLC22A4 HDAC9 TNFSF13B CCKBR OAT MAT1A RAB9A ETV6 RASD1 NGB TF GLYAT VCAM1 OAZ3 KCNJ5 ESR1 ERI1 TK1 AARS1 SLC4A5 AMPD1 SORD CACNA1F CHAT BHMT2 RXRG ABCC8 SLC6A12 ESRRG PRLR PPAT PSMB7 GPR162 ACVRL1 NDUFA11 KCNJ3 EPRS1 GSK3A CYP2R1 CA6 SFTPB CSF2RB NOS3 HPRT1 TOP1MT ALDOB GCAT GGACT GABRB3 TLR9 GABBR2 FLT4 RXRA KCNN3 PTAFR SCN1A PSAT1 AGTR1 PANX1 ANXA2 CPT2 GET3 PDE8B PSMA2 NAGK LARS2 GPD1 CA9 HINT1 AKR1B1 NPY1R GRIN3A LDHA ORM1 PTK6 CYB5A MUC2 DGUOK MKNK2 PECR CHRNA5 AKR1C2 P2RY6 CYP2C18 MYLK3 LARS1 EPHA5 CDO1 MAOA SLC7A8 BCHE GPRC5A S100A4 PLA2G1B PYGL NCOA1 MAPK3 ADRA2A UPP1 FMO3 NR1H2 NAGS PDE4C HBA2 HCK BAAT HDAC3 ALOX15 KRTAP5-3 HSD17B4 SLC31A1 RBP1 SERPINC1 NTRK1 NADSYN1 LTF PGR P4HA1 TCN2 PLCL1 KCNMA1 SST HMOX1 CPS1 TAS1R3 GABRD NISCH KCNK9 ACSS2 UGT2B4 LCMT2 DNPEP SCN11A PSMA4 ASNS ACSL1 KCNJ10 GRM6 MMP15 PPP3CA AMY1A MAPK14 CKM GDF5 CYP3A4 CKMT2 SCN1B NOS1 CYP1A1 SLC1A6 S100A10 ANXA7 MTNR1B LDHB YARS1 SLC10A2 FBP1 TSPO CPT1A SLC16A2 ATP5F1C SLC36A1 CYB5R3 HTR1B NEU2 SLC2A1 MTRR GLRA1 PCTP INPP1 NUDT9 CSNK2A1 GRIK1 HTR1F TST GABRR1 SLC7A4 KCNK2 NDUFV3 XDH SGMS2 EPHA2 PSMB5 FTCD GGPS1 TFF2 ADRB3 NPR3 HDAC10 FDX1 MMP1 NDUFS6 OGFOD1 FADS2 SLC25A4 CNR1 NDUFS3 CYCS CGA UPP2 DRD4 ASPA NDUFB10 NDUFS5 KCNMB3 GRIK3 ACO2 FASN CTDSP1 GRM5 CACNA1S P2RY12 NAE1 SLC44A2 AASS CCL20 CD46 SLC9A2 ATM KDM5D FH CRYZ PTK2 PHYH CHRNB4 OTC GTPBP1 CSAD OPRM1 IFNAR2 AKR1C1 MMP21 IDO1 SLC4A7 SLC22A5 SLURP1 ITGAL FKBP5 PDE8A SLC8A1 ADORA2A ATP6V1A ADH6 DLAT DCXR CYP2J2 AVPR1A HPGD SCN3A TNK2 ADCY1 RRM2 CYP4F2 CHRM1 AADAT GLRB PNP CACNA1H ESRRA ACVR1 HNMT PPAN-P2RY11 MARS2 LCTL NDUFB5 GLDC AOC1 SULT1E1 G6PD NDUFV2 GRIN3B ADI1 NMUR1 SCN9A TPH1 MAN1A1 SLC15A2 PROC PSMB6 COLQ CYP17A1 CHRM3 PADI3 AMT ALK CHUK DGKA PDE6A SLC12A6 CHRNA7 PDXK TPK1 CKMT1B TRDMT1 FFAR4 CUBN NR3C2 GOT2 ALDH1B1 CALM1 GABRA1 AGXT2 ATIC UCKL1 PNPLA6 ADCY10 FDPS CA13 EPHA8 MMP9 EHHADH ACAA2 GSTP1 GSR ALPL TGM1 KIT RIPK2 PARS2 SSTR2 SFTPC SLC32A1 MPO COXFA4 CHRNA9 OGFOD2 PSMA7 ADRA1A TOP1 CDIPT PEBP1 MMP3 GPHN PTPN1 KCNK1 PDE4B BGLAP NDUFB1 DBH CYP2C19 LPL PCK1 KRT12 SLC22A1 B4GALT2 IDH3B CHRM2 DHRS3 PDE1A NDUFC2 POLE4 CNGA1 ADRA1D AKR1B10 HGS MMP10 KCNA5 RNASE3 SLC22A2 SHBG CYP1A2 SLC28A3 TOP2A MAP2 TGM5 KCND2 CYP11A1 PLEKHA1 SLC25A22 ALAD STMN4 KYAT3 SLC16A4 NDUFS8 CS ALOX15B APP HCRT SLC6A2 CIDEB NDUFB7 LRP2 ABCB4 GAD2 SOAT2 PKM MMP2 MBL2 C1R ATP6V1B2 PC HSD17B7 SLC1A3 SDHD ALAS2 ADAM28 B3GAT1 ABCC3 LHCGR FGF4 ALDH1L1 ARF3 B4GALT3 ASIC4 PAPSS1 HPD ALDH1A3 ITPA RPL3 GABRA4 CHKB IL6R SMS SEC14L3 PSMA5 HSD17B1 ODC1 F13A1 BLVRA ABCC4 FIP1L1 GSTM1 CDA POLA2 LGALS7 PARP1 RETSAT LPO LDHAL6A SLC44A1 SAT2 GRIA1 GLUL SFTPD GAD1 SLC22A3 KCNMB2 RBP4 VKORC1L1 ANTXR2 ITPR1 MMP26 DCK CARTPT LCMT1 ABCA1 SCN10A HSD17B10 PPIF GAPDHS CHRNA3 DPP6 PRKAB2 NARS1 H6PD GNG2 AZIN2 ADH1A ADRB1 FECH PPARD ERBB2 SMARCA5 PDE11A GCLC CPD GLRA2 NPY2R ATP2C1 PNLIP PCCB WARS2 MGMT GABRB1 CHIT1 SRM IDH3A ADRA1B OGA CHDH ACY3 ABCG2 ANKHD1 PPIG ABCB1 PDE5A SLC18A2 TRPM8 PTGDR PON3 CTSL SLC51B NDUFS7 P3H2 ASL CHRNA4 POLE3 SLC1A7 SLC29A1 TPMT SLC22A16 POLA1 FAAH TARS1 S100P GRM3 SLC47A1 TBXA2R PRCP BDH1 CYP51A1 PTPN4 POLE BST1 ALDH2

Column: pcbi.1005111.s008.txt--Associated_Gene_Name
Genes (1612): PROS1 SPTLC1 MMP9 NGB FKBP3 FADS2 HMGCR QDPR IMPDH1 ESRRA LOX UCK2 NMUR1 SLC16A2 PRKCA C1R ANG ISG20 RDH13 NPPB CARS2 NDUFS3 SEC14L3 CYGB HARS1 ALDH1A3 TYMP MTTP HIF1A HRH4 CX3CR1 TBXA2R L3HYPDH PYCR1 OXTR SLC6A2 PSMD1 S100A4 PMP2 GRM3 SLC9A3 RPL37 GABBR2 PLA2G2A ADAM33 TACR1 TOP2A KCNMB4 AFG3L2 PRKCB AKR1B10 LIPT1 PDHB HTR1F ASRGL1 ADH7 ASIC4 SCN3B CMPK1 SLC4A5 ADRA1D CACNA1S NPR1 PLOD2 CLC FGF2 GABRB3 FDX1 SQLE EGLN2 SLC22A1 JUN GRK2 SUOX NDUFA10 ATP1A1 NARS2 ABCB1 CDO1 RETN SLC6A7 HTR4 CHRNB3 ALDH1B1 ADORA1 MYH14 PDE11A HDAC7 FABP2 FPGS GRM2 CYP1A1 PARS2 HTR3A DBI PTGR2 ARG1 F13A1 ITPR1 ALOX15B DHRS3 IARS2 AOX1 HPX RNASE2 CACNA2D2 SAT2 MDP1 UGT3A1 KCNJ8 TPMT VDAC2 SCN3A DGUOK CARTPT NDUFB7 CYP51A1 PSMA7 ASS1 RNGTT TLR7 F5 HDAC11 CBR1 RIPK2 AKR1C4 MAPK11 RAF1 LDHAL6B PEBP1 SLC15A1 TUBE1 FYN CACNB4 SLC51B GLS CSAD PPIAL4C OTC MTHFD2 PPARD AKR1B1 SLC9A1 F2 TK1 DHCR7 SCNN1G PRCP HCN2 GRIA1 ACY3 GRIN2A MSRB1 CTSS IL1B CYP3A4 FKBP2 SSTR5 SLCO2A1 RPL8 CHAT PTGS2 ATP5F1B RBP7 FPR1 CPB1 SLC31A1 DGKG SLCO1B1 HSD17B3 ABCA3 SLC7A9 ADORA2A FASN NT5C2 CYSLTR1 POLE4 NEU1 PLK4 GPR17 PSMA4 ABCB11 HDAC3 SDHD MTR GGPS1 GRIK2 TUBB ATP5F1C DRD1 ATP6V1B2 GPRC6A EPHB1 F10 SLC25A20 IMPA1 SCNN1D S100P GUCY1A2 RXFP4 IL3 MMP11 CA3 PDXK FLT1 SFTPA2 ADRA2B CD209 HSD17B8 KDM5D YES1 CCKBR FSHR TGFBR2 PRODH PPIAL4G MMP26 GBA1 HPRT1 FKBP1A MKNK2 ALAD ACE2 PKLR PRKAR2B CTNNB1 BRAF CASK RDH8 GLRA3 TARS2 CDK15 ESR1 PGR MTHFR TREM1 MAT2A NOS2 CHRNA4 OAT S100B ISYNA1 GTPBP1 PIPOX GPHN DPYS VKORC1 QPRT ASL CACNA1A ITGA4 MMP8 FMO1 S100A12 MT-ND4L AARS1 SIGMAR1 PAFAH1B3 SV2A RPL11 PDE3B GSTA1 PVALB FFAR1 LCN2 HSD17B4 MMP14 PC GRIN2B ALDH2 CAPN1 GCSH PCCB HRH3 FABP1 GPT2 NFKB1 PDE10A NCOA2 ASMT AMPD2 GRIA4 ESRRB ELN ARSL SYK SLC19A1 PLA2G2D WARS1 MT-ND2 SCARB1 TFF2 AGTR1 NR1I2 LPA FGFR3 RRM2B RORB CYP3A5 NDUFA7 POLE GOT2 RNASE1 PDE4C CYTH2 HDAC4 UGT1A4 SULT1A2 PSMA5 LCMT1 TNNC1 SLC12A2 AGXT FLT3 STMN4 PDE7A SRM ADCY1 TGM6 CYP2C18 CRABP1 PLD2 DDR1 ACAA1 TBXAS1 CYP2R1 METAP2 IDH3B HMOX1 CASR AVPR2 VIM GART PPIG CROT MMP27 EHHADH DOT1L SMPD3 KYNU HSD17B7 TYMS AGTR2 MMP3 NDUFB8 NAT2 GABRR2 KLK1 CBR4 CHRNA10 CHRNA2 SCN10A PRDX6 BBOX1 FDPS CA12 TARS1 AADAT HAO1 PDGFRA OPRK1 PYCR3 SLC22A7 GRM4 RAB9A BCHE CYP2C8 ACP1 TUBB1 KRAS SLC19A3 GPT TNK2 NCOR2 CCL8 TNFSF13B ABCA6 NTSR1 NDUFV2 DGKA OGFOD2 DCTD ASNS ADA CKB KCNK6 PTDSS2 CMA1 ITGA2B RPL23 HDAC1 TGM4 PYCR2 SCN11A SERPINA6 DAO PTK2B GZMB CBS PFAS GPRC5A NUP214 CXCL8 NDUFA3 ADCY10 TGM3 ADH5 EPHA6 MTAP SLC25A29 PTH2R DPP6 SULT2A1 CALY FABP5 KCNJ11 HTR2A UGT1A10 GLA GRIK3 GUSB MTHFD1 CYP3A7 BST1 SCN4A KIT RPL19 RIDA AHR CXCR1 MT-ND5 ALDH1A2 SLC25A5 ARSA POMC MAPK14 NDUFAB1 SMAD3 LGALS1 PPP3CA NNMT GLRB CA7 CPT2 GLTP ATP5F1A MARS2 PSMD2 PHYKPL CDIPT TTR GSR HNMT FGA ABCC8 UCKL1 GABRA4 SIGLEC1 CHRNA7 SCN5A CTNS TOP1MT PTK6 SLCO4A1 MAPK1 AASS CPA1 GDF5 ALDH6A1 CYCS SLC1A1 HDAC5 SMS IL6R NT5E HMOX2 MTNR1A PHOSPHO1 MMP10 CTLA4 DRD3 MDH1 HTR1A AMN LDHAL6A CACNB2 GALNT1 FECH BAAT CA10 LDHC TPI1 GCH1 PTGER2 ERBB2 HTR1D GABRE NSDHL LTA4H HCAR2 SLC12A5 EPHA5 LDHA ALPL HBA2 NDUFV3 MAN1B1 MTRR SLCO1A2 HBG2 LARS2 UPP1 SLC22A2 PPIC SLC6A9 CYB5B SFTPA1 IDO1 KCNH2 PTAFR GAA OPRL1 AKR1D1 EDNRA KRTAP5-2 MAOA TUBA4A ACSS2 ASPA SLC18A2 SHMT2 ALDH1L1 CHRNA5 STK17B FCGR1A PCK1 AOC3 SMARCA5 MMAA ACO2 HSD17B2 ADRB2 BCR SLC8A1 AKR1C1 LRP2 SOD2 SLC16A8 RPL15 ADORA2B ACYP2 UGT2B7 PSMB8 MMP21 ABL1 CYP2C19 ME3 SLC25A4 SLC25A15 NAGS ANXA1 ATP5F1D NQO2 EGFR KRT12 AKR1C2 GAK POLE3 NDUFB10 XDH SLC22A8 CYP11B2 SLC35D1 PLOD1 HPN SRD5A1 PYGL LHCGR NQO1 GSTP1 FKBP4 MT-ND4 DCK CCR4 LCT LRAT HTR5A PDE4B CASP3 CA5B DCXR BCL2 F7 SLC44A1 RYR3 TRPA1 ACSS1 PRSS1 FBP1 FKBP5 GLT6D1 NDUFB6 NPR2 CHD1 CPQ RARG FGF1 AMPD1 EARS2 GLYAT NCAN RRM2 MTHFS FADS1 SLC1A6 PTPN4 RPL3 FMO3 GM2A CARS1 CHI3L1 CA11 PSMB7 BLVRA PSMB2 CA13 AVPR1A GRID2 P4HA2 STK10 PLG NPR3 ABCC6 KRTAP5-3 TNFSF11 KCNK2 ALDH3B2 KCNK9 HCRT CACNA2D3 CES1 SLC3A1 ABCC3 NDUFB9 APOH ATP8A1 ABCC1 CA5A CACNA2D1 CALM1 EPX HPD DPYD INS-IGF2 VDAC3 MMP7 PLA2G2E ACSL3 LTB4R ADRA1A OPRM1 GAPDH ALAS2 UMPS SLC22A4 NDUFA2 IL4I1 AR PRSS3 LIAS RAE1 CD55 SULT1E1 GRM5 KYAT1 ALK FKBP1C PSMA3 F9 HLCS VDAC1 TOP2B SULT1A4 GLDC PPARA HBB AHCY CYP11A1 PDE1A SAT1 RYR2 OAZ1 RDH12 CAT SERPINA7 ORM2 LCK RBP4 GABBR1 TOP1 BTK CYP4B1 ANXA2 IFNAR2 SMOX UGDH ACHE DPP8 PGD NUDT9 NEU2 AQP1 LARS1 AGXT2 TMEM179 HSD3B1 ESRRG KCNMA1 PDE4D NDUFS8 GABRQ EPHA2 KCNK13 SAP130 CCKAR SLC22A3 GRIN3A SLC1A3 SSTR4 PLOD3 SLC12A1 SULT1A1 PPP2CB SLC28A3 ELOVL4 SSTR1 RBP2 SLC29A1 MME ME2 ALDH18A1 IMPA2 SLC25A12 RPL23A CES2 LDLR GCAT TUBG2 NR1H2 P4HA1 CHRFAM7A ALDH5A1 PIK3R2 NFS1 EPHB2 PADI2 SLC44A2 HIBADH KCNA1 TRDMT1 SLC19A2 PAH DDR2 SERPIND1 FOLR2 HADHA CYP19A1 PIK3R3 P2RY12 TAAR1 RARRES1 SLC1A4 CALR PSMA2 TCN1 FARSA CYP17A1 SGMS2 PSMB5 SLC16A10 THRB ASPH CYP4A11 S100A10 LGALS2 NAGA DDAH2 GSK3A PIK3R1 PLPBP MMP23B PRDX5 SP1 P2RY1 CHRNE ESR2 HSP90B1 SNU13 SLC44A3 CHRNB4 CACNA1G PAEP GP9 CYP1A2 ABCC5 GPR162 KCNJ10 PAM NDUFB4 NDUFB3 MAOB ACE SLCO4C1 HTR1E CSF1R HPGDS KCNMB3 NADSYN1 NAGK ALDOB AMT IFNG OGA FMO2 ABL2 CAD BDKRB1 ASIC1 VARS1 CACNA1I CPA6 HTR1B TYRO3 NEIL1 GPR50 MB LGALS7 CYP26A1 ACVR1 CYP2J2 CA1 TRHR LDHB GABRA1 HINT1 CA2 NCOA5 SLC46A1 FARSB GRM6 GNMT TMLHE OPRD1 CDA POLB SLC16A3 DHFR KDR TRPV3 MMP13 NOXO1 GOT1 MMP25 KCNMB2 EPRS1 ALDH3A2 SMO GCLC RNASE3 DPP9 TLR8 CA6 SCN9A SCNN1B LCMT2 PLAU CTPS1 PTGIR ENPP1 TPH1 PPARG GABRG2 HAL SRR ATIC TTPA SLC25A32 PTGER1 B4GALT1 KCNJ3 SRPK2 EGLN3 PLAT MAT2B ATP4A ADH1A SLC6A5 TPO SLC4A10 MPO SLC36A1 FOLR3 KCNK3 TXK ALOX5 TNNC2 ABCC2 PDE6A PLA2G7 VEGFA MYLK3 RPL10L EFNB2 NARS1 CTSD GCLM CTDSP1 NTSR2 SIGLEC7 AVPR1B ACSL4 CREB1 GMPR2 CD2 MIF SLCO1B3 SLC25A13 GGH SULT2B1 NNT FFAR4 PTGDR SLURP1 PFKFB1 AMD1 IDH3A TCN2 GABRA5 ALDH1A1 KYAT3 PRLR PDXP OGDH NTRK2 ERI1 CRH P2RY2 PTGER4 MSMO1 TPK1 SLC1A7 GABRP AMHR2 TAT PTGFR CHRM2 CYP2C9 SLC16A4 DHODH CGA SDS CIDEB PHGDH ALOX15 GRM7 IGF2R CRABP2 CACNB3 CSNK1A1 SLC7A8 NPY5R ATP6V1C1 SSTR2 PADI3 B3GAT1 PARP1 FAAH ABAT DDAH1 MCCC2 DARS2 ALAS1 ADRA2C TAS1R2 PLEKHA1 CYP27B1 TREH PSMB3 SLC6A8 SLC5A6 P3H2 ADSS2 CLCNKA OGFR ACP3 MAP1A ACP5 NDUFC1 MMAB MT-ND6 DRD5 COLQ GJA1 SLC12A6 SLC12A4 PPAN-P2RY11 SLC22A16 ADRB3 CYP2D6 PANX1 GNRHR ABCB4 SLC29A2 DIO3 CTSK GGACT SOAT1 HTR2B BDH1 AZGP1 NDUFS7 PCYT1A SLC6A4 CA9 GHRHR ABCG1 EPHA8 GLYATL2 PKM SLC6A1 TYR HTR2C GRM8 SLC15A2 CACNA1H MSRB2 IFNB1 ANPEP ABCC4 ACLY S100A2 RLBP1 ACSL1 GGCX CPT1A PAFAH1B1 TNF FTCD CA8 KCND3 PDPK1 GLO1 GABRA6 ALB ITPA GSK3B CANT1 RARB GLRA1 DAGLB RPL26L1 ETV6 GABRA3 CHRNA6 MMP28 LCTL MTNR1B KCNQ2 S100A13 HS3ST3A1 ABCA1 PSMB6 MMP20 GRK3 KCNK12 NPSR1 NR0B1 CYB5R3 KCND2 CD46 POU5F1 SLC5A7 H6PD GFPT2 SHMT1 GLUL CCL20 ACACB CKM MPL CYSLTR2 DNASE1 CKMT2 PTGIS RARA WARS2 KCNJ5 SLC6A13 PLD1 ANXA7 AKR1C3 ITGAL ABCC9 ITGB3 CXCR4 GLP1R ARG2 NDUFS5 GCK ADRA1B CACNB1 BHMT2 PCYT1B IARS1 CHRNB2 SLC22A12 HDAC6 IDH3G KCNN3 PYGM KCNN1 POLA2 RYR1 ABCC10 TLR9 PLCL1 SLC22A5 HDAC10 GMPR MTFMT ACVR1B FGFR2 ODC1 TH PRKAB1 P3H1 FARS2 HRH2 RBP1 PLA2G6 UGCG SFTPD NTRK1 CYP11B1 NFKB2 CYP2A6 YARS1 NDUFB1 SERPINE1 SRC CS CACNA1D SLC16A5 OXCT1 SEC14L4 IL12B ACAT1 NR1I3 KCNH7 CA14 SPTLC2 SCNN1A PDE8B PIM1 SLC16A7 ME1 NDUFA11 CA4 PAPSS1 SLC6A12 SLCO1C1 CNR2 SCN4B NDUFS6 ALDH4A1 GRIN3B MAT1A CHRM4 AMY1A PRKAB2 INPP5J FLT4 DPEP1 PECR GSS SLC22A11 KCNN2 BCAT2 RENBP NDUFV1 MAPK3 RDH14 PDHA1 HDAC9 SMPD1 AMY1C NAGPA SCN1B MAN1A1 DNMT1 GAD1 AARS2 CRYZ SLC4A7 IL5 VCAM1 GABRD GAMT RXRB ACADS GATB ADI1 MMP16 CNR1 KCNN4 CACNA1B SLC25A18 GSTM1 FABP7 ANTXR2 PSMB1 PDE7B TAS1R3 NPY1R ACADSB AKT1 SORD PRKAR1A SLC4A8 PPIF PDE4A CYP4F2 RXRG SHBG NOS1 PCCA SLC7A3 LACTB EDNRB GABRB2 ATP6V1A YARS2 LIPF MBL2 ALOXE3 CPS1 PTGDR2 NDUFB5 PDE5A NDUFS4 TPH2 GABRR1 MMP24 APAF1 SLC7A11 GAPDHS APRT ACVRL1 SLC6A14 MT-ND3 GPR18 CYP2A13 NPY2R GP1BA PPIH AKR1A1 DLAT SERPINC1 ACAA2 PSMA6 SLC25A2 PADI4 FH APP SSTR3 DPP4 HLA-DRB1 CPD SCN1A SLC16A6 RASD1 SLC1A5 PPIA PISD MSRA KCNE1 MT-ND1 ABCC11 B4GALT4 SLC2A1 GPD1 HAGH PCTP SLCO3A1 ADH6 PTPN1 PNP KCNJ1 NDUFA12 FAH GRM1 NR3C2 CCR5 AMY1B HIBCH SST P4HTM SFTPC REN TST NMBR P2RX1 NDUFS1 ALDH7A1 INSR RBP5 NGF ACACA PPA1 MGMT HSD17B10 SLC16A1 PTPRE GPER1 SLC7A4 INSRR ABCB8 HSD11B2 CYP24A1 PDE6H NPC1L1 MMP2 NDUFA5 SLC6A3 CTRB2 MMP17 PLA2G4A GLS2 RTN4R PROZ UGT1A1 FGF4 DLD KRT7 NOS3 HTR6 HADH CACNA1F DAGLA PLA2G1B EBP HSD11B1 ALDH9A1 C8G VDR CEACAM1 PON1 PSAT1 BDKRB2 CHIT1 CSNK2A1 PHYH DGKD PSMB4 GLYATL1 RBP3 BHMT TRPV1 DCN HDAC2 CTSV NAGLU HGS LGSN ORM1 EPHB4 HIF1AN CYP27A1 CKMT1B ANXA3 CACNG1 RETSAT SLC12A3 GRIK5 SLC22A10 CHRNA3 SYT1 ATP2C1 SFTPB GABRB1 IGF1R PTK2 DHRS4 ADORA3 ALKBH3 ARF3 FGFR1 GRIN2D POLE2 FIP1L1 HRAS KCNK1 CHRM1 MTOR TF RXRA KCNJ12 SLC10A1 ADH4 CACNA1C APEX1 DARS1 NCOA1 GNG2 SLC44A4 ADSS1 ENPEP SLC4A1 PADI1 YJEFN3 SEC23IP CTH SLC32A1 TSPO S100A1 CRAT NDUFC2 SLC18A1 GABRG1 LPO EGLN1 RDH11 MOAP1 SLC9A2 NR1H4 CHRNA9 KIF5B KCNA5 TAP1 HSD17B1 CHKB NAE1 GET3 ABCG2 ALDH3A1 CALCR NDUFS2 SLCO2B1 MDH2 TGM7 SLC47A1 CELA1 PIK3CG KCNJ6 DRD4 BLVRB CCL2 TRPM8 COMT THRA KCNQ1 SLC4A4 GRIA2 ADRA2A PDHA2 ALKBH2 COXFA4L2 ARAF DRD2 LPL SCN2B P2RY6 RET CSF2RB IMPDH2 PROC RDH5 DDX6 PDE8A NDUFA9 KCNMB1 LYZ PDGFRB CFTR CYP1B1 PDE6B OAZ3 PTH1R ATM HPGD CHUK PLD4 PRKAA1 MMP1 TUBD1 GSTA3 PDE3A KCNH5 MMP19 PNLIP ADRB1 NDUFB2 FURIN SCN2A PTGER3 ASIC2 TK2 RRM1 BCAT1 DHFR2 GRIN1 ADAM17 B4GALT2 CTRC MCHR1 CYP3A43 KARS1 CHDH CYP2E1 CYB5A GRIK1 SIRT5 PON3 DDC SEC14L2 POLA1 MCCC1 TGM1 FABP3 GABRA2 DECR1 TGM2 COXFA4 PTDSS1 NISCH B4GALT3 DBH RHO NDUFA8 PTPRS ADK PTGS1 GC HTR7 GMPS PNPLA6 MAP2 GABRG3 HDC NDUFA1 G6PD LTF RSL24D1 SLC23A1 PPAT SLC22A6 CYP2B6 LSM6 VKORC1L1 GAD2 HDAC8 CALM2 SLC12A7 METAP1 MMP15 FABP4 CDH5 NAT1 DNPEP GNPDA1 PPIB ANKHD1 CTSL GRIN2C CNGA1 PON2 MUC2 THNSL1 SLC25A22 TGM5 SLC31A2 NR3C1 SLC7A1 PDE1B SLC7A2 SLC1A2 GLUD1 GATM IKBKB CHRM3 CUBN CTBP1 MMUT UGT2B4 GRIA3 SOAT2 OGFOD1 DLG4 KCNH6 BGLAP GRPR SERPINB3 UPP2 EPYC CHKA NME1 INPP1 ADAM28 GLRA2 PAICS SLC10A2 HCK

Column: pcbi.1005111.s001.txt--EnsemblGeneID
Caption: 7 at this cutoff. We provide the full list of high scoring pairs in **S1 Table**  Table of high scoring drug-gene associations.We extracted 1338 high scoring associations connecting 214 genes and 394 drugs by cutting at the phenotypic similarity score where the precision in the direct associations exceeds 10%.(TXT)  Click here for additional data file
Genes (211): AGTR2 ALMS1 MECP2 PTGER4 PHOX2A FGFR2 PITX3 UROS IGHMBP2 CITED2 POLG F2 COL4A3 PKP2 RYR1 LPIN1 ADAM17 SLC4A1 SLC34A1 CASR ESR2 DST HELLS ZFPM2 AIRE LRP2 TGFA GSTK1 SCG5 ABCA3 SPI1 PTPN11 HTR2C SLC26A4 TBX5 NDUFS4 SPTB TP63 SLC5A3 EPO VEGFA PTPN9 PSEN1 CAV1 VDR HEY2 SP4 IL6ST NOG FBN1 AR RXRA PDGFRB IFT88 KISS1R MYO1E LEP DRD2 PTGS2 ANPEP AGXT ARHGAP1 REN ENG FOXC1 TMEM38B IDUA UBE4B FKBP4 SLC2A4 APRT FLNA KCNJ1 TGFB1 INSR RET FGG FSHR SOS1 HPSE WASF2 KITLG SIRT1 MGRN1 ITGB3 RUNX1 ADGRA2 LRP5 TP73 LIPA TFAP2A PTEN DHH GRIP1 KRAS COL4A1 CDK2 AGPAT2 NF2 GNAS APOE SCN1A NKX2-5 KL NOTCH1 EDA GPR4 PKHD1 FGFR3 ATP7A LOX GPC3 GHR DHCR7 F13A1 ZEB1 FAS HR ZBTB16 HIP1 HSPG2 IKZF1 APC GAA FGA ACKR3 FOXP3 HOXA13 FOXE3 VANGL2 LEPR WWOX CYP19A1 MEN1 INS SCN8A ADAM19 BRAF CDKN2A EDNRB FGF23 TTN FLI1 AMHR2 BMP4 EPAS1 SPTA1 PLG KIT GLI3 MEGF8 RPL24 ATM PKD1 PPARA ROBO4 SPARC NF1 BBS4 TP53 LPA BIRC6 SGPL1 HTR3A HOXA5 TGFB3 DLL1 PAX6 LAMA2 ZIC3 CHD2 PITX2 DMD ANK1 CSTB SHH NOS1 PDGFRA BUB1B PPARG PCSK5 ESR1 LDLR TGFB2 MLH1 NOS3 LGR4 LMNA CBFB AQP2 UMOD THRA AGTPBP1 PTCH1 ATP2A2 SPP1 MITF TTC7A ERRFI1 EGFR SLC12A1 EDN1 SOCS1 FBLN1 VLDLR OTX2 PROKR2 MAD1L1 HIF1AN RELB NTF3

Column: pcbi.1005111.s001.txt--GeneName
Genes (213): ANPEP PSEN1 ATP2A2 GHR HIP1 ERRFI1 ESR2 PPARA APRT PKHD1 LRP2 SLC2A4 GPC3 TGFB1 GSTK1 MGRN1 NOS1 SLC5A3 FGFR3 AIRE TBX5 TP73 AGTR2 LEPR CAV1 ACKR3 LIPA FSHR EDNRB SOD2 MAD1L1 TGFA MEGF8 SCG5 CASR SPP1 EPO PDGFRA TBCE IDUA LAMA2 TP63 ATP7A TMEM38B SP4 HOXA13 BBS4 PROKR2 PITX2 SPTB BIRC6 ATM HIF1AN SGPL1 ABCA3 MITF PTCH1 RET ZEB1 RXRA LPIN1 COL4A1 PLG ALMS1 PTGS2 FGG IGHMBP2 UBE4B DHH DLL1 RPL24 RELB BRAF ARHGAP1 DST HPSE KIT VANGL2 PPARG TGFB2 LDLR DHCR7 SOS1 F2 PKP2 FGFR2 PAX6 PTEN ESR1 APOE VLDLR RYR1 DRD2 LRP5 PTPN9 SCN1A LEP INS HTR2C PCSK5 HOXA5 ITGB3 BMP4 GNAS TTC7A MYO1E TGFB3 KITLG SLC12A1 MECP2 CITED2 ADAM19 NDUFS4 TTN SPI1 NOS3 FGA GLI3 ANK1 SPARC LOX KCNJ1 OTX2 CSTB CHD2 MLH1 F13A1 LGR4 PITX3 IL6ST EDA PTPN11 NKX2-5 HSPG2 WWOX SLC34A1 REN FLNA FAS GPR4 SLC4A1 INSR GRIP1 VDR ZBTB16 ADGRA2 ZFPM2 AQP2 IFT88 KISS1R AR NTF3 FKBP4 PKD1 CDKN2A PDGFRB EDN1 UROS LMNA ZIC3 ADAM17 RUNX1 HEY2 GAA AMHR2 COL4A3 CBFB FBN1 NOG HTR3A ROBO4 CDK2 SPTA1 DMD FOXE3 ENG APC NOTCH1 FBLN1 PHOX2A FOXC1 AGTPBP1 PTGER4 IKZF1 LPA SCN8A TFAP2A KRAS MEN1 SIRT1 HELLS CYP19A1 VEGFA KL POLG SLC26A4 EGFR AGPAT2 TP53 HR BUB1B NF1 FGF23 NF2 SOCS1 FLI1 WASF2 EPAS1 THRA FOXP3 UMOD SHH AGXT
